Gene lists read by software from the paper's tables and supplementary files (Rummagene). Names were converted to human gene symbols, whatever the organism studied; row order is not kept.

Genes (19): C1QA, C1QB, C1QC, C2, C3, C4BPA, C5, C6, C7, C9, CFB, CFD, CFH, CFHR1, CFHR5, CRP, FGG, FN1, MBL2
Column: 12958_2021_742_MOESM1_ESM.docx-1-Name
Caption: with proteinuria > 0.3 g/day or with other maternal organ dysfunction detailed in the **Data supplement**  Additional file 1

Paper: PMC8054419
